Paper: PMC6281650
Gene lists read by software from the paper's tables and supplementary files (Rummagene). Names were converted to human gene symbols, whatever the organism studied; row order is not kept.

Column: 41598_2018_Article_36098.nxml--Symbol
Caption: The four measures of centrality used included closeness, betweenness, degree, and eigenvector values. Table **2**  Centrality Analysis Gene ResultsPIK3CAMAPK8CD44MAPK1CREB1LEPCCL2JUNESR1FOSCD36IL1BHGF
Genes (13): CCL2, CD36, CD44, CREB1, ESR1, FOS, HGF, IL1B, JUN, LEP, MAPK1, MAPK8, PIK3CA
